Gene lists read by software from the paper's tables and supplementary files (Rummagene). Names were converted to human gene symbols, whatever the organism studied; row order is not kept.

Genes (5): MMP9, MMP2, TFPI, MANEA, MMP14
Column: v1.xml-Table_2-Unnamed_0

Paper: PMC3140564
